Gene lists read by software from the paper's tables and supplementary files (Rummagene). Names were converted to human gene symbols, whatever the organism studied; row order is not kept.

Genes (60): ABCA13 ADAM8 ALPL APBB1IP ARRB2 BASP1 BCL3 BPI CEACAM6 CEACAM8 CEBPB CEBPE CFLAR CR1 FCGR2A FLOT1 FOSL2 GAS7 GNB2 GPI IFITM2 IL4R ITGA9 KREMEN1 LAIR1 LCN2 LILRB3 LIMK2 LITAF LRP10 LTF MANSC1 MGAM MXD1 NUMB PGS1 PHC2 PHF21A POLE PTPRE PTPRJ RARA RBM47 RFLNB S100A11 SBNO2 SEMA4A SERPINA1 SIGLEC9 SLC11A1 ST3GAL2 STAT5B TECPR2 THEMIS2 TLR5 TNFRSF1A TRIM25 XPO6 ZDHHC18 ZFP36
Column: mmc5.xlsx-Supp_Table_4-Gene_name
Caption: Table S4. Gene disruption correlation with pseudotime, related to Figure 5Genes (column 1) with altered associations with the disrupted model (model 3; see STAR Methods). The type of association is detailed in column 2, according to the Pearson correlations with either the pseudotime (columns 3–5 for cohorts 1–3, average correlation in column 6) and disrupted pseudotime of cohort 1 (column 7)

Paper: PMC9110324
